Gene lists read by software from the paper's tables and supplementary files (Rummagene). Names were converted to human gene symbols, whatever the organism studied; row order is not kept.

Genes (5): ATP5PO CDC42BPB GCKR MFRP PAK6
Column: bmjresp-2021-001182supp007.xlsx-FDR_10_proteins-Lists_of_the_unique_proteins_and_intersections_between_the_3_k-means_clusters_comparisons_at_a_false_discovery_rate_FDR_of_10

Paper: PMC9403129
